Paper: PMC5073805
Source: Rummagene, which extracts columns of genes from supplementary tables. Genes are given as human symbols even where the study used another organism, and not in the table's order.

Column: 12885_2016_2775_MOESM1_ESM.xlsx-1490_p_0_05_Fc_2-Gene_Symbol
Genes (1284): A1CF, AAK1, AASS, ABAT, ABCA8, ABCB1, ABCC2, ABCC6, ABCD3, ABHD6, ABLIM1, ACAA1, ACAA2, ACAD10, ACADM, ACADSB, ACADVL, ACAT2, ACBD5, ACE2, ACKR4, ACMSD, ACO1, ACOT1, ACOT2, ACOT7, ACOX1, ACOX2, ACP3, ACP5, ACP6, ACSF2, ACSL1, ACSL4, ACSM2A, ACSM2B, ACSM3, ACSS1, ACSS2, ACTN1, ACTR1B, ACVR2A, ACY1, ACY3, ADAM12, ADAM19, ADAMTS12, ADAMTS3, ADAMTS4, ADCY9, ADD3, ADGRG2, ADH5, ADH6, ADHFE1, ADORA3, AFF2, AFM, AFMID, AFTPH, AGMAT, AGPAT1, AGPAT3, AGT, AGXT2, AHCY, AHNAK2, AIF1L, AIFM1, AIG1, AK2, AK4, AKIRIN1, AKR1A1, AKR1C3, AKR7A2, AKR7A3, ALAD, ALB, ALDH1B1, ALDH1L1, ALDH1L2, ALDH2, ALDH3A2, ALDH4A1, ALDH5A1, ALDH6A1, ALDH7A1, ALDH8A1, ALDH9A1, ALDOB, ALPL, AMACR, AMDHD1, AMN, ANGPT2, ANGPTL3, ANK2, ANK3, ANKS4B, ANLN, ANO1, ANO2, ANO4, ANOS1, ANPEP, ANXA11, ANXA7, ANXA9, AOAH, AOC1, AOX1, AP1M2, AP2M1, APEH, APH1A, APOBEC3D, APOC1, APOD, APOE, APOH, APOL1, APOM, APPBP2, AQP1, AQP2, AQP3, AQP9, ARHGAP24, ARMH4, ARRDC4, ARSB, ARSD, ARSF, ASB13, ASB9, ASPDH, ASRGL1, ASS1, ATAD2, ATE1, ATG4B, ATIC, ATL2, ATP12A, ATP1A1, ATP1B1, ATP5F1A, ATP5F1C, ATP5MG, ATP5PD, ATP6V0A1, ATP6V1B2, ATP6V1H, AUH, AXL, AZGP1, BAMBI, BBOX1, BBS12, BCAM, BCAT1, BCKDHB, BCL6B, BHLHE41, BHMT, BHMT2, BICD1, BICDL1, BIN1, BKGD, BLTP2, BMPER, BORCS7, BPHL, BPNT1, BST2, BUB1, BUB1B, BZW1, C17orf75, C1D, C1QBP, C1QC, C4orf46, C5, C6orf89, C7, CA4, CACNA1C, CACNB3, CACYBP, CALB1, CARNMT1, CASP1, CASR, CASTOR1, CAV1, CAV2, CBR4, CCDC148, CCDC198, CCDC34, CCDC47, CCDC88C, CCL18, CCL5, CCNB2, CCND1, CCSER1, CCT2, CD44, CD52, CD84, CD86, CD96, CDADC1, CDC6, CDCA7L, CDH16, CDHR2, CDHR5, CDON, CEACAM1, CEL, CENPF, CENPK, CENPU, CERKL, CERS2, CES2, CFAP221, CFAP44, CFI, CGGBP1, CGNL1, CHCHD2, CHDH, CHI3L1, CHL1, CHST11, CHST15, CHUK, CISD2, CLCN5, CLDN10, CLDN16, CLDN2, CLEC5A, CLIC4, CLIC5, CLMN, CLPTM1L, CLSTN1, CLTC, CLTRN, CLUH, CMBL, CNBP, COA3, COA7, COASY, COG6, COL1A1, COL1A2, COL8A1, COQ6, COQ9, COTL1, COX14, COXFA4, COXFA4L2, CPA3, CPN2, CPNE6, CPT2, CR2, CRABP1, CRHBP, CRIPTO, CRYAA, CRYL1, CRYM, CRYZ, CSDC2, CSNK1E, CTH, CTHRC1, CTNS, CTSB, CTSH, CTSV, CTXN3, CUBN, CX3CR1, CXCL10, CXCL11, CXCL12, CXCL2, CXCL8, CXCL9, CYB5A, CYBA, CYFIP2, CYP17A1, CYP20A1, CYP24A1, CYP27A1, CYP27B1, CYP2B6, CYP4A11, CYP4F11, CYP4F2, CYP4F3, CYP8B1, CYRIA, CYSTM1, DACH1, DAO, DARS2, DBI, DBT, DCAF11, DCDC2, DCLK1, DCPH1, DCUN1D1, DCXR, DDAH1, DDB2, DDC, DDIT4, DDX1, DDX11, DDX3X, DECR1, DEPP1, DEPTOR, DERA, DHDH, DHRS11, DHRS4L2, DHTKD1, DIAPH1, DIO1, DIPK2B, DLD, DMGDH, DNAJC11, DNAJC12, DNAJC19, DNER, DOCK10, DOCK2, DOCK6, DPEP1, DPP4, DPYS, DTL, DUSP3, DUSP9, DYNLT3, DZIP1, E2F8, EBF2, EBP, ECHDC1, ECHDC3, ECHS1, ECI2, EDA2R, EFHD1, EFNA5, EGF, EGR1, EGR2, EHD2, EHHADH, EIF5AL1, ELF5, ELMOD1, EMC6, EMX2, ENO1, ENO2, ENOSF1, ENPEP, ENPP1, ENPP6, ENTPD1, ENTPD5, EPB41L5, EPHA7, EPHX1, EPHX2, ERBB2, ERBB3, ERBB4, ERI3, ESD, ESRP2, ESRRB, ESRRG, ETFA, ETFDH, ETNK2, EVI2B, EVL, EXOC5, F11, F2RL1, FAABTP, FABP1, FABP6, FAHD1, FAM107B, FAM151A, FAM171A1, FANCI, FAP, FAR2, FARP1, FASTKD2, FBP1, FBXO21, FBXO28, FBXO9, FCAMR, FCGR1A, FCGR2A, FCGR2B, FCGR3A, FECH, FER1L6, FERMT1, FGF1, FGFR2, FGFR3, FGFR4, FGGY, FH, FKBP10, FKBP2, FLRT3, FMO1, FMO4, FMO5, FN1, FN3K, FOLR1, FPGT, FPR3, FREM1, FREM2, FTCD, FTSJ3, FUT3, FUT6, FXYD2, FXYD4, FXYD5, FYB1, G6PC1, GABRA2, GABRB3, GAGE1, GAL3ST4, GALM, GALNT11, GATD3, GATM, GBA3, GBE1, GC, GCH1, GCNT2, GCSH, GDA, GGACT, GGH, GGT6, GGTLC2, GINS2, GIPC2, GJC1, GK, GLB1L, GLB1L2, GLDC, GLOD4, GLRX, GLS, GLUD1, GLYAT, GLYATL1, GNPDA1, GOLGA6L10, GOLGA8O, GP2, GPAT4, GPD1, GPHN, GPHRA, GPR155, GPR21, GPR4, GPR65, GPS1, GPT, GPT2, GPX3, GRAMD1B, GRAMD1C, GRB14, GRB2, GRB7, GRHPR, GSS, GSTA1, GSTA3, GSTM1, GSTM3, GXYLT2, H2AC13, H2AC19, H2AC20, H2BC14, H2BC18, H2BC9, H3C10, H3C15, H3C7, H4C2, HAAO, HABP4, HACL1, HADH, HADHA, HAO2, HAPLN1, HAUS6, HDAC6, HDHD3, HECW1, HEY1, HGD, HIBADH, HIBCH, HIF1AN, HILPDA, HK2, HLF, HMGCL, HMGCS2, HNF1A, HNF1B, HNF4G, HOGA1, HOXD8, HPD, HPN, HRG, HS6ST2, HSD17B10, HSD17B14, HSDL2, HSPA12A, HSPA2, HSPD1, HYKK, IARS2, IDH1, IDH3B, IDI1, IDNK, IDO1, IER3IP1, IFI16, IFITM1, IFT88, IGFBP3, IGSF11, IGSF3, IGSF6, IGSF9B, IL10RA, IL17RB, IL2RB, IL2RG, IL33R, ILDR2, IMMT, IMPA2, INHBA, INHBB, IPO13, ISOC1, ITGA5, ITGAX, ITGB8, IVD, IYD, JAM3, KCNAB2, KCNH6, KCNJ1, KCNJ10, KCNJ15, KCNJ16, KCNK5, KHK, KIF12, KIF1C, KIFBP, KIR2DS2, KIR3DL3, KL, KLF15, KLF7, KLHDC10, KLHL13, KLRC4-KLRK1, KNG1, KRTAP10-9, KRTAP5-7, L1CAM, LAD1, LAMA4, LAMP5, LAMTOR5, LAP3, LBP, LBR, LCP2, LDAH, LDHB, LEF1, LGALS1, LGALS2, LGR4, LHFPL2, LHPP, LHX1, LILRB3, LILRB4, LIN52, LLGL2, LMBRD1, LOXL2, LPIN2, LPL, LRAT, LRATD2, LRP1, LRP2, LRPPRC, LRRC19, LRRK1, LY96, LYPLAL1, LYRM9, LZIC, MAGT1, MALL, MAN1C1, MAOA, MAP1B, MAP2, MAP3K15, MAP3K7CL, MAP7, MAPKAP1, MCAT, MCCC1, MCCC2, MCCD1, MCUR1, MDH1, METTL5, MFAP3L, MFN2, MFSD12, MGAM, MIA2, MIB1, MICOS10, MICU1, MICU2, MIGA1, MIOX, MIPEP, MISP, MLIP, MMADHC, MME, MMP16, MOB1A, MORN2, MPC1, MPDU1, MPEG1, MPP7, MRO, MRPL1, MRPL19, MRPL2, MRPL24, MRPL44, MRPL57, MRPL58, MRPS10, MRPS18B, MRPS28, MRS2, MS4A14, MS4A4A, MS4A6A, MSC, MSH3, MSRA, MSRB1, MST1, MT1G, MTCH2, MTFR1, MTHFD1, MTIF2, MTMR14, MTNR1A, MTTP, MTURN, MUC13, MUL1, MYBL1, MYC, MYL3, MYO6, MYO7B, MYOM2, MYOM3, NAAA, NADK2, NANOG, NAP1L2, NAPEPLD, NAPSA, NARS1, NAT8, NBEAL1, NCKAP1L, NCS1, NDUFA1, NDUFA5, NDUFAF1, NDUFB9, NDUFS1, NDUFS2, NDUFS3, NEIL3, NELL1, NETO2, NEU1, NGRN, NHEJ1, NHERF4, NIPSNAP1, NIT1, NNMT, NOX4, NPHS1, NPHS2, NPIPA3, NPIPA7, NPIPB5, NPL, NPR3, NQO1, NQO2, NRG3, NRK, NRP2, NTM, NTN4, NUAK2, NUDT12, NUDT4, NUGGC, NUMBL, NUPR1, OARD1, OAT, OCIAD2, ODC1, OLFM4, OLFML2B, OMA1, OR2G6, OR2T10, OR4C13, OR4F29, OR51E1, OR51E2, OR52H1, OR9A4, P2RX7, P2RY13, P2RY14, P4HA2, PAFAH1B1, PAFAH2, PAG1, PAH, PAIP2B, PANK1, PAPPA, PAQR5, PARD6B, PARG, PARVB, PATJ, PAX8, PBLD, PC, PCCA, PCCB, PCDH17, PCDHB10, PCK1, PCK2, PCSK1N, PCYT2, PDE1A, PDE4DIP, PDHA1, PDHB, PDIA6, PDPK1, PDZD8, PDZK1, PDZK1IP1, PEPD, PEX19, PEX3, PFKFB2, PGAP3, PGM1, PGPEP1, PHB1, PHYHIPL, PI4K2A, PIEZO2, PIGR, PIPOX, PKHD1, PKLR, PKP4, PLA2G12B, PLA2G7, PLA2R1, PLAAT3, PLAC8, PLCB4, PLCD4, PLCL1, PLEKHA5, PLEKHA6, PLEKHB2, PLG, PLGLB2, PLK1, PLK2, PLPP4, PLPPR1, PLRG1, PLS1, PLXDC1, PLXND1, PNKD, PNP, PNPLA3, PNPO, PNPT1, POLDIP2, POLR1C, POR, PPARA, PPCS, PPP1R16B, PPP1R1A, PPP1R21, PPP1R3C, PPP3R1, PRAP1, PRC1, PRDM1, PRDX3, PRDX5, PRELID1, PREX2, PRKAR2A, PRKCA, PRKCZ, PRKRA, PROC, PRODH, PRODH2, PROM2, PROZ, PRPS1, PRPSAP1, PRXL2A, PSAT1, PSMA5, PSMB3, PSMB4, PSMC5, PSMD14, PSMD6, PTCHD4, PTER, PTGDS, PTGR1, PTH1R, PTHLH, PTP4A3, PTPA, PTPN13, PTPN22, PTPN4, PTPRE, PTPRO, PXDN, PXMP2, PYHIN1, QDPR, QPCT, QPRT, QSOX1, RAB11FIP3, RAB18, RAB1A, RAB29, RAD21, RALB, RALYL, RANBP3L, RASD2, RASL11B, RASSF2, RASSF8, RBKS, RBM8A, RBP4, RBP5, RBPJ, RDH12, RDX, REEP6, REN, RENBP, RETSAT, REXO2, RGN, RGS1, RGS4, RIDA, RMND1, RNF5, RPL21, RPL36, RPL41, RTN4, RTP4, RUMY2, RUNX1, S100A12, SAR1B, SAT2, SCARB1, SCD, SCN7A, SCNN1B, SCNN1G, SCO1, SCP2, SCPEP1, SCRN2, SDC1, SDF2, SEC13, SEC23IP, SELENBP1, SELPLG, SEMA3B, SEMA4G, SEMA5A, SEPHS1, SERPINA5, SERPINA6, SERPINE1, SERPINF2, SESN2, SFRP1, SFXN1, SFXN2, SFXN5, SGK2, SGPP1, SH3PXD2B, SHISA3, SHLD2, SHMT1, SHPK, SIPA1L2, SLC10A2, SLC12A1, SLC12A3, SLC13A1, SLC13A2, SLC13A3, SLC14A1, SLC15A1, SLC15A2, SLC16A10, SLC16A12, SLC16A13, SLC16A2, SLC16A4, SLC16A9, SLC17A1, SLC17A3, SLC19A3, SLC1A1, SLC20A2, SLC22A11, SLC22A12, SLC22A13, SLC22A2, SLC22A24, SLC22A4, SLC22A5, SLC22A6, SLC22A7, SLC22A8, SLC23A1, SLC23A3, SLC25A10, SLC25A13, SLC25A15, SLC25A16, SLC25A20, SLC25A30, SLC25A33, SLC25A44, SLC26A6, SLC27A2, SLC28A1, SLC29A4, SLC2A2, SLC2A3, SLC2A9, SLC30A2, SLC33A1, SLC34A1, SLC34A3, SLC35A3, SLC35D1, SLC35D2, SLC35F5, SLC36A2, SLC37A2, SLC37A4, SLC38A3, SLC39A5, SLC3A1, SLC41A1, SLC43A3, SLC44A4, SLC47A2, SLC4A4, SLC51B, SLC5A10, SLC5A11, SLC5A12, SLC5A2, SLC60A1, SLC60A2, SLC6A13, SLC6A19, SLC7A11, SLC7A7, SLC7A8, SLC7A9, SLC8A1, SLC9A3, SLFN12L, SLFN13, SMG1, SMG5, SMIM24, SMOC1, SMOX, SMPD1, SNAP25, SNCAIP, SNRPD3, SNX17, SNX27, SNX29, SNX30, SNX4, SOD1, SORCS1, SORD, SPAG5, SPATA31G1, SPIC, SPINK5, SPNS2, SPOCK2, SPRY1, SSR3, SSX2IP, ST6GALNAC2, ST8SIA4, STARD7, STC2, STK39, STON2, STRA6, STX18, STX7, SUCLA2, SUCLG1, SUCLG2, SUCNR1, SUGCT, SUMO1, SUSD2, SYBU, SYDE2, SYNE1, TACO1, TACSTD2, TADA1, TARP, TAS2R4, TBC1D13, TCAF2, TCAIM, TCF21, TCN2, TCP1, TDP2, TECR, TESPA1, TFAP2B, TFB1M, TGFBI, TGFBR3, THNSL2, THY1, TINAG, TKFC, TLCD4, TM2D2, TM4SF5, TM6SF1, TM6SF2, TMED6, TMEM106A, TMEM139, TMEM150A, TMEM164, TMEM174, TMEM176A, TMEM176B, TMEM192, TMEM207, TMEM242, TMEM252, TMEM37, TMEM38B, TMEM45A, TMEM45B, TMEM52B, TMEM63B, TMEM74B, TMEM86A, TMSB10, TNFAIP3, TNFSF13B, TNFSF8, TOB1, TOM1L2, TOP2A, TPCN1, TPM1, TPMT, TPRG1L, TPX2, TRAPPC4, TREH, TREM2, TRIP12, TRIP4, TRPM3, TRPM6, TRPM7, TRPV4, TRUB1, TRUB2, TSHZ2, TSKU, TSNAX, TSPAN1, TSPAN12, TSPAN3, TSPAN33, TSPAN8, TST, TTC19, TTC38, TTC39B, TUBAL3, TUFM, TXN, TXNDC17, TYRO3, TYROBP, TYRP1, UBAP2L, UBC, UBE2E2, UBE2F, UCHL1, UCHL3, UGP2, UGT1A1, UGT2B11, UGT2B7, UGT3A1, UGT3A2, UHMK1, UMOD, UNC5CL, UPB1, UPP2, UQCRC1, UQCRHL, UROS, USP2, USP33, USP38, USP40, USP46, VCAN, VIL1, VIM, VNN1, VTCN1, VWA8, VWF, WDR72, WDSUB1, WIPI1, WNK4, WT1, XPNPEP2, XPR1, XRCC2, XYLB, YIPF4, ZC3H15, ZDBF2, ZDHHC2, ZDHHC6, ZEB2, ZFHX4, ZMPSTE24, ZMYND12, ZNF532, ZNF724, ZYG11A

Column: 12885_2016_Article_2775.nxml--Gene_symbol
Caption: clustered (Fig. 3). We did genome-wide transcription profiling of fresh RCC specimens and identified **1**  Differentially expressed significant genes in RCCHEY1NRP2LEF1HIST1H3HITGAXBUB1MAP3K7CLFXYD5HIST1H2AICENPKCCND1DDX11APOBEC3DATAD2HIST1H3FTREM2GAL3ST4LOC400464CXCL11NEIL3EVLSLFN12LALDH4A1SLC22A12SLC47A2HAO2SLC6A19XPNPEP2CYP4A11SLC22A6KCNJ1TMEM52BSLC12A3HPDSLC5A12KNG1SLC13A3SLC36A2PLGSLC22A8UMODCALB1SLC12A1ALDOB
Genes (43): ALDH4A1, ALDOB, APOBEC3D, ATAD2, BUB1, CALB1, CCND1, CENPK, CXCL11, CYP4A11, DDX11, EVL, FXYD5, GAL3ST4, H2AC13, H3C10, H3C7, HAO2, HEY1, HPD, ITGAX, KCNJ1, KNG1, LEF1, MAP3K7CL, NEIL3, NRP2, PLG, SLC12A1, SLC12A3, SLC13A3, SLC22A12, SLC22A6, SLC22A8, SLC36A2, SLC47A2, SLC5A12, SLC6A19, SLFN12L, TMEM52B, TREM2, UMOD, XPNPEP2
